Paper: PMC7982423 (part 1 of 2)
Gene lists read by software from the paper's tables and supplementary files (Rummagene). Names were converted to human gene symbols, whatever the organism studied; row order is not kept.

Column: Table_1.DOCX-0-Protein_Name
Caption: p85 or between p110δ-interactors are indicated with pale blue dashed lines, as referenced in **Supplementary Table 1**  Click here for additional data file
Genes (20): CELSR2, WASHC1, UBASH3A, JAML, GRB2, CD5, NHERF1, IQGAP3, GAB3, TRAT1, IRS2, CBL, AKT2, ICOS, CRKL, CYTIP, PIDD1, DIAPH2, ISG15, SH3KBP1

Column: Table_1.DOCX-1-Protein_Name
Caption: p85 or between p110δ-interactors are indicated with pale blue dashed lines, as referenced in **Supplementary Table 1**  Click here for additional data file
Genes (10): AKT2, IRS2, TRAT1, CELSR2, GAB3, JAML, CBL, ICOS, GRB2, IQGAP3

Column: Data_Sheet_1.XLSX-Ttest_p110dstim_vs_ctrlstim-T_Protein_Name
Caption: The full list of all proteins identified and t-test results can be found in **Supplementary Datasheet 1**  Click here for additional data file
Genes (39): FSD1L, CBL, GAB3, MRPL44, IRS2, NUDCD2, PLP2, TTF2, STAT1, TFAP4, ICOS, NHERF1, ISG15, GAB2, AKT2, NMI, LARS2, GRB2, DIAPH2, MALT1, TOMM20, WASHC1, RUNX1, CD28, JAML, CD5, GRK2, CYTIP, SH3KBP1, SOD2, UBASH3A, CD2AP, KRAS, NCK1, BICRA, IQGAP3, CD4, CRKL, SSBP4

Column: Data_Sheet_1.XLSX-All_1_5-fold_p_0_05-T_Protein_Name
Caption: The full list of all proteins identified and t-test results can be found in **Supplementary Datasheet 1**  Click here for additional data file
Genes (27): CD5, LARS2, CRKL, NMI, GAB2, AKT2, GAB3, JAML, SH3KBP1, TOMM20, DIAPH2, CBL, SSBP4, NHERF1, GRB2, IRS2, BICRA, UBASH3A, ICOS, TFAP4, NUDCD2, IQGAP3, ISG15, CYTIP, FSD1L, TTF2, WASHC1

Column: Data_Sheet_3.XLSX-Ttest_p110dstim_vs_ctrlstim-Protein_Name
Caption: BirATg cells, respectively, in order to distinguish specific p110δ-interactors from background proteins (Figure 5A; **Supplementary Datasheet 3**)  Click here for additional data file
Genes (1905): SAMM50, PNN, DPM1, ADA, RASSF2, CRNKL1, AAK1, SLC25A1, PURB, CFAP20, RPS16, FXYD5, ACOT13, CASP14, PARG, SMARCD1, LSM2, NELFB, SF3A3, ACTL6A, PI4KA, KPNA4, ACSS1, CTCF, COL3A1, CAMK2D, MTOR, SLC25A22, DHRS4, ADNP, NSUN5, DVL2, ARHGEF6, ZNF512, REPS1, ACTR8, BRD3, PSME1, TRAM1, ARHGAP15, SURF4, BRD8, SLC75A1, MDH1, OTUD6A, EIF4A2, CORO1C, WWOX, SDF2, NUP214, CHERP, MACF1, RAD23B, ENO1, H2AC20, NPM3, CTNNB1, MDH2, NUP153, FRG1, PCBP2, UBTF, GLO1, CAPG, PSMD5, DNMT1, CHTF8, HDAC2, ILKAP, DDRGK1, HSPA4, NUP98, SMARCC2, ECHS1, PTK2B, FDXR, EPSTI1, CCT7, ING1, EEF1A1, KBTBD11, RAB2A, TPRG1L, WDR44, RFC3, EZR, ERAL1, ACAA2, SDAD1, WDR82, NASP, TUBG1, BIRC6, DIAPH1, BPGM, MAPK1, ERCC1, TPM3, LIMD2, STOML2, BUB3, ESYT2, ZBTB33, SAP30BP, PTPN2, RPS27L, SLC44A3, FYRD1, GCDH, PFKL, HSPA5, ALDH2, CTSS, NUDT21, QDPR, SART3, SCML4, TECR, OAS3, MAGOH, TUFM, RPL34, MIPEP, U2AF2, IL4I1, NDUFA10, DOCK8, EIF4G3, ARHGDIB, HSD11B1, DNAJC7, ATP5ME, HK1, CSTF2, LPXN, MRPL3, RPL36A, MTAP, ABCF1, PAK1IP1, CTBP2, KDM1A, EXOSC9, AGA, ATP2A3, PC, CD5, ITIH2, MYH1, SNRPG, CISD3, SRSF6, YWHAH, RAVER1, NCKAP1L, TIMM44, LAMTOR1, GFUS, AGO2, SKP1, CMTM6, IPO9, ISG15, SLC12A7, MBD3, DNM1L, HNRNPK, SGPL1, RAP1B, H2AC4, HNRNPC, BCL2L13, ACOX3, PPP4R3A, FAM91A1, TSR1, H1-2, ATP6V1H, ACAD9, PAICS, SNRPC, HELZ2, CSK, NAT10, ARMC6, SPTAN1, NOL12, DDX19B, SOD2, ZC3HAV1, MRI1, CCT2, RPS27, COPS2, TP53BP1, MYO1G, EIF3B, CPT2, AP3B1, TRIM28, GRK2, ADSL, ALB, RPL27A, COX4I1, BPIFA2, AHNAK, HLCS, HADH, AUH, HNRNPA3, UIMC1, CMPK1, SYNE3, PRDX1, GPKOW, SLC25A20, DIMT1, PRPF40A, PARP1, AQP1, RAB5C, MTA2, USP9X, EXOSC6, VARS2, MAP1S, TXNRD1, PDLIM1, ATP5F1D, LAMTOR3, SLC4A1, HIBADH, SFN, PACS1, OGDH, SETD3, PSMC5, PPID, NACA, MCM5, PNKP, ZNF574, SEC22B, RPL32, RDX, OTUB1, MCM6, SP110, NDUFA12, ATP5F1C, HGS, PSMD4, HNRNPL, RPS25, DLAT, CYB5R3, GSTZ1, COL6A1, BCAT2, WBP11, HEXA, DDX39A, MBOAT7, PYGB, DHX9, HNRNPA2B1, UBA2, SPTBN1, SIRT1, TRA, ERCC4, KARS1, SRRT, RPS5, ABRAXAS2, RPL13A, POLDIP3, HDGF, EFTUD2, LTA4H, ANKHD1, ZNF281, TMEM14C, NFS1, CD3G, EXOC2, NDUFV2, HSD17B10, SNRPA1, PPP1CA, DCTN2, ARGLU1, NUP54, EIF4B, RRP36, EPS15L1, UBE2I, HMGCL, MRPL14, PUS1, CAPN2, RPS3, PDCD6IP, RPS9, CACYBP, DLST, PSMD3, SNAPC4, INTS5, SIN3A, IQGAP1, ACLY, PCID2, HDLBP, SPR, RPL7, DNAJA2, DBT, ILF3, PARP3, BTAF1, RCSD1, POLR2B, OPA3, SUN2, NSFL1C, RPL38, PRPSAP2, HSPD1, CALR, CCM2, HDGFL2, LANCL1, NHP2, CARD6, TTN, RPP40, MED23, PRPF4, ARPC2, SNX12, GRPEL1, NUP210, CHMP2B, AKAP8, EIF3A, SNW1, DGKZ, INO80C, GBP1, BRD4, FERMT3, FIP1L1, RPL10, ITGA3, RPL9, TBL1X, PPP1R7, STAT6, MATR3, ATP5F1E, GCN1, TXNL1, DNAJC13, LYPLA2, KDELR3, NDUFS7, SYMPK, ARID5A, PSPC1, GPX4, DLD, NARS2, ZC3H18, BABAM2, CHCHD3, HNRNPA1, CKAP5, PRKAG1, UPF1, LMNB2, OGT, PGAM1, NOP16, SNRPD1, CBR1, ATP6V1E1, SEC24B, CAMK2B, PSMD6, RAB11B, SELENOW, BLMH, ALDH18A1, H1-4, GLTP, FMNL1, RPS7, CAPZB, TSFM, PEX16, LONP1, SPACA5, DDX52, COPS3, CNOT1, FAM76B, GATAD2B, SMC1A, H1-3, MLEC, GNL3L, PTCD2, LCK, RAB6A, DMAC2L, DDX6, WBP2, GSPT1, RUVBL2, RPL31, IMMT, TRA2B, PSMC4, MGAM, RPS6KA5, CLPX, ARPC5, PPIB, HEATR1, MRPS6, EIF5B, OXCT1, RARS1, GART, GSN, ARFGAP1, GBF1, TKT, WHR1, IRGM, AIMP1, BRAT1, STK10, YWHAE, RAP2B, RPS13, GIMAP7, XRN2, PTPRZ1, GOLGA4, ATP5PB, MRPL11, PTGR3, CDC23, MRPL58, MYL6, INO80, HMGB1, CD247, RANBP3, AGPAT3, CBR4, EIF3G, CDSN, BDKRB2, CCT5, AGFG1, MRPL21, FASN, GLYR1, FKBP1A, VNN1, RPL22, MLH1, HADHB, KHDRBS1, DSP, RPL4, MAT2A, ARMC8, EIF5, RANBP2, SNRPA, DNPEP, CLTC, LBR, EIF3M, MRPS7, IDH3A, CNOT9, HNRNPH1, PDK3, HNRNPAB, PSMD12, ERAP1, SUPT7L, RGS10, EXOC5, HCFC1, RPL27, ACACA, PDCD6, AUP1, DFFA, FRYL, TES, ATL3, RPL14, IMPA1, RPS10, ATP1A1, STK4, NDUFA5, ACTN1, RTF1, TOMM7, TBP, SMC3, SUMO2, SREK1IP1, SYF2, DMAP1, RIGI, SHMT2, PEX11B, RASSF5, H2BC26, LSM6, RPL12, KLB, CAPZA1, ACAD8, MTREX, ELOB, BROX, FTH1, FASTKD4, RNF213, SH3BGRL3, SLX4, NSD3, PPP6C, DYNC1H1, SPTB, HSDL1, POLR2A, CHTOP, ACO2, HCLS1, ADO, LAMTOR2, RHOG, AARS1, DDX1, SURF6, MRPS15, METTL16, CDKN2AIP, TMEM33, ARPC1B, ACTN4, TAB1, ATP5MG, RPL26, STOM, ILF2, THOC1, PRDX4, NKAP, RPL30, SDHB, ACADS, PUM3, DNAJC9, RPL28, NAP1L4, ITGAL, RPL37A, PMPCA, PHF3, TPR, CEPT1, H1-0, ADCK1, RASIP1, PSMB1, USP15, ATIC, SEPHS2, RPS19BP1, NPM1, ARHGEF18, DNAJA1, APEH, ARHGAP30, ZC3H15, FGG, DAPL1, EXOC3, RPRD1B, BCAP31, CCAR1, SBF1, UQCRB, SAP18, PDCD10, HABP2, POLR2G, VEZF1, PFN1, LMNB1, MRPS23, VAC14, UMPS, H1-1, SOD1, PTPN6, CYRIB, RPS19, TNIK, CAND2, PHB2, CDC5L, SEC11A, YEATS4, ALDH4A1, EIF3F, MOGS, SUB1, PMM2, HAL, UCK1, FH, SEC23B, ANXA11, TGM3, ANXA1, RSL1D1, EXOSC10, SMNDC1, RPL6, RAB1A, MTCH2, ATP5MK, SNRNP40, BUD31, MARK3, CASP8, SMARCA5, WIPF1, CCT3, GSDMA, RPS14, MMS19, MORF4L1, SCAMP3, CARD11, IPO11, HNRNPUL1, IAH1, CREBBP, DOCK10, APRT, SUPT16H, ATP5PD, DRAP1, TBC1D10C, CIRBP, COTL1, TMEM97, PRPF8, GTF2A2, LRRFIP1, RPA2, MYO18A, FYB1, VCPIP1, EEFSEC, CUL4B, PRKCD, H2BC14, NOL7, CCDC88B, ZMYND8, RPL21, EIF2A, PYCARD, SPTA1, SVIL, PRRC2A, NARS1, ABCA12, NUP58, ANKRD44, EXOSC2, LDHB, CAPZA2, CSE1L, PTBP1, CD4, B4GALNT1, HSDL2, CLINT1, BPIFB4, PDLIM2, RHOH, PSMB4, EXOSC5, GLMN, UNC13D, PAFAH1B1, TALDO1, TFAM, ZBP1, ELF2, HNRNPDL, CCDC127, SSR1, DNM2, SDR9C7, INTS12, COPG1, CLASP2, PRMT1, TMPPE, MYH9, TAGLN2, CBL, DDX39B, HUWE1, YME1L1, SRP72, PCMT1, RRP1B, RPL10A, ARPC1A, CAD, CTSK, AGO4, UBASH3A, SF1, VWA5A, EPRS1, PGAM5, ZNF593, VARS1, HNRNPA0, ATP5MF, SKAP1, RPL7A, SRP54, COL1A2, RAN, DDX28, HSP90B1, EP400, RALY, MTDH, RRP12, NUCLEOLIN, SYNCRIP, CGGBP1, ACTR2, DDX18, APOOL, ZC3H14, SDR39U1, POLH, XPO1, MIDEAS, HARS1, RAB27A, XRN1, CFDP1, NOP58, NDUFA9, NFRKB, TMEM214, GOLGB1, ANP32A, ARHGAP9, NOP56, TMOD3, CNDP2, UTP14A, PPME1, DARS1, MTMR1, SLX1B, YES1, TPP2, PPP2R5A, SNRPF, MBP, RCOR1, PSMD14, EEF2, AP1B1, BZW2, FUS, SF3B1, BCKDHA, PSIP1, GNAS, WASF2, SET, ZAP70, ING5, PRKCA, RUVBL1, TAF15, LYAR, CRK, PSMD13, EWSR1, GLS, ATP6V0C, CARD10, MTIF2, MOB4, TAF9, CORO1B, OLA1, ARPC5L, RBMXL1, TMED9, MCCC2, PAPOLA, AP2B1, PRKD2, INO80B, ARHGAP45, H1-5, RPP30, NUTF2, PTPN7, TCIRG1, EIF6, RCC2, RANGAP1, RPL19, CPSF2, RPL37, IKBKG, PRRC2C, P4HB, LEF1, BCKDK, OTULIN, RAD21, ZFP62, PHB1, GSTK1, VAPB, ARHGEF2, PRKCH, PHGDH, RALA, CYRIA, RAD50, FIS1, ATP6V1B1, GNB1, CDT1, SLC25A24, DHX35, EML4, SUCLA2, RNMT, CSTF1, ACADVL, RPLP0, RPL24, RBM10, MAPRE1, DYNC1LI1, STAT5B, SARNP, UACA, EVL, NUDT16L1, PLEC, SNRPN, SRRM2, VAPA, TAMM41, ACACB, PSPH, PKP1, PYHIN1, LRPPRC, CDS2, RAC2, RUNX1, MPZ, RPS17, U2SURP, RPL35, LAP3, YWHAQ, RIOX2, SPTY2D1, API5, RPL22L1, RPS20, RPLP2, PSMD8, LIG3, TAP2, STIM1, LMNA, TIMM23, LUC7L2, EMC1, PDS5B, ARG1, SHMT1, PITPNM1, TIPRL, SNRPB2, DDX56, DNAJA3, FARSB, SNX2, SMARCE1, UGGT1, EDC4, RARS2, CPSF1, DDX3X, RBM15, TIAL1, SBDS, PITRM1, CELSR2, TUBA1B, TCP1, CAPN1, DHCR7, CUL2, IL16, CYFIP2, WAPL, HPRT1, BRI3BP, CCNT1, BCKDHB, LIMS1, EIF3H, RPN1, VDAC1, ATP5PO, NUP188, DDX47, APBB1IP, GANAB, MRPL33, PRKAR1A, COPS5, IPO8, GABPA, EIF3K, THOC2, PDLIM5, SNRPD3, NONO, DDT, PXN, NME1, CA2, ESYT1, LSP1, NDUFA7, RPSA, TMPO, C3, PRKDC, PPM1G, CWC22, RFC4, FOXO3, TMEM43, GZF1, RASAL3, RPL18, PDGFB, RPS8, RASGRP2, SRP68, PSMB10, EIF3C, IPO4, PHF8, ANAPC1, H2AC15, GTF3C4, PPA2, SF3B3, RPS15, SPCS2, IDH2, PSMC2, PKN1, POLR2C, ALDH3A2, CPSF6, YWHAG, XPOT, PSMB5, YARS2, SLC25A51, SART1, AP1G1, H2AJ, MSH6, PDHX, PSMB7, HECA, APEX1, IPO5, DPP4, PSMC3, DDX49, MSANTD2, MBTD1, ATP6V1C1, WDR26, DHX15, UQCR10, NME3, PSMC1, GTPBP4, NXF1, CPT1A, HSD17B11, ETFA, ZNF592, NRF1, LETMD1, PCNP, CAST, AKAP6, DMKN, GDI1, WDR46, LENG1, GRB2, PDCD4, CWF19L2, RBM17, S100A13, CORO1A, CRLF3, AP2S1, SND1, TNPO2, DGKA, H2AX, MT-CO2, CHD8, TMX1, EPB41L2, UNC45A, SUPT5H, RBM26, AKAP13, THOP1, ATP2A2, VAV1, SAMD1, NFKB1, PSMB9, HADHA, SAP130, EEF1B2, MOB3A, ATXN10, RAB14, MRE11, SP100, TMEM209, THOC6, COPB2, ZC3H4, ETFB, ARFGEF2, EIF4G1, LENG8, RBM7, ARMC10, FLNA, ALDH6A1, TRAP1, HSP90AA1, ACAP2, PLIN3, ARF3, UBAP2L, ATP5F1A, GRAP2, INTS6L, UBE2L3, RIPOR2, NUMA1, TIMM50, LAMP1, ARHGAP25, H4C1, GIMAP1, HACD3, HNRNPU, HSPH1, IER3IP1, PSMA4, SON, TUBB, PRDX5, NDUFA13, EEA1, FIG4, RPL35A, CAP1, SSB, MARK2, UCKL1, RPL8, GPATCH1, AKAP10, STAT1, DIDO1, USP5, CNBP, LRRC59, CNOT2, EXOC1, ZNF22, ARAF, FKBP4, EPPK1, PSMA6, HSPA8, MRPS27, CCT6A, CANX, CRIP1, GPD1L, YTHDF3, THRAP3, TFIP11, CS, VPS4B, PCYT2, COPB1, GNL2, ATP5F1B, AIFM1, PHC2, TBCB, SH2D3C, SLC25A45, MPO, USP14, POF1B, HYOU1, INTS2, RPS12, YTHDC1, GTPBP3, PSMA3, TMED2, CHMP2A, AKR1A1, SRSF2, DNAJC19, PTBP3, NUP155, ELOA, TAF6, PNO1, GATB, TMED10, CDC37, ARRB1, ZNF784, STIP1, SP2, CCT4, RACK1, MTHFD1, PAK2, CCDC25, XPO7, DAZAP1, SMCHD1, WDR11, GNL3, HACD2, TOMM70, RBM25, HNRNPR, MBD2, MYLK, SMARCA4, ALG10B, G3BP1, DDOST, MRPS31, GCA, UBA3, TWF2, RPAP3, RPS6, PKM, TSN, ARF4, COXFA4, ERH, THADA, TRIM21, SRSF3, SFXN1, KCMF1, PCBP1, SDHA, ALYREF, GTF2B, HEXB, EIF5A, PYCR2, RAB7A, HMGB2, HSD17B8, NDUFS2, NIPBL, SNAP29, SRSF7, SEC16A, IDH3G, DIAPH2, CDK17, MCCC1, LY9, EIF3L, RPS4X, VDAC2, EEF1D, HP1BP3, MRTO4, AHCYL1, UFL1, ARHGDIA, WDR1, PEPD, ACP1, MRPS30, COG8, PPP2R1A, PSMA5, ACTR1A, NCCRP1, LDHA, ADK, VPS4A, AHCY, EEF1G, MACROH2A1, TCEA1, PLBD1, PTPN11, MED19, SMPD2, ANXA6, CORO7, FTSJ3, MRPL24, SF3B6, CTU1, GGH, NUP88, ADAR, H2AC21, UCHL5, NUP205, DPYSL2, HSPE1, CPA4, YWHAZ, KLHL7, SRI, RPS11, HP, SAMHD1, TUBB4B, ACSF2, RPS3A, PACSIN2, PFKP, HSPA9, SLC25A4, CAT, MSN, AFG3L2, LCP1, PGM2, RPL18A, SLC25A5, RTN4, THUMPD1, OTULINL, FEN1, PLPBP, INPP5D, SSR4, FAM114A2, NDUFS8, FARSA, RAB10, ZMAT2, PPP2R1B, MRPS5, MVP, LCP2, TAF2, EXOC6, SLC25A3, GAR1, PSMA1, FXR1, H2AZ1, CPNE1, MUC5B, DBNL, NOLC1, SNAPC1, IMPDH2, GDI2, HSPB1, COG4, XPO6, VCP, ACAD10, ATXN2L, NUP93, SRSF10, SLC25A11, SERPINB2, HPCAL1, CDIPT, SH3BP1, TRAT1, ACYP1, MLYCD, WTAP, SUGP1, IKBKB, DDX55, REXO4, ARID1A, TXN, KPNB1, SP4, FABP5, PCCA, CELF2, CPSF3, ATP5MC2, TPT1, STK17B, ADD3, PREB, ASAP1, COX7C, TOX4, CUL3, TMCO1, UBE2N, NSF, WDR43, SEC24C, RFTN1, BAK1, IK, GSTP1, ADH5, CC2D1B, EXOC7, ANP32B, PDHA1, TAF5, PCCB, FIZ1, ABLIM1, MT-ND2, RPN2, CYC1, GLIPR2, SUCLG1, CRKL, THY1, ELAVL1, PSMB3, CARD19, DHRS7B, CBFB, ABI1, CTSD, SERBP1, PSME2, HDAC1, RRP9, MTHFD1L, NSUN2, UBAC2, FAM32A, XPO5, CD6, RPL13, SLC4A1AP, UBR4, DNAJC8, INTS1, DDX23, SLX9, ARHGAP1, MT-ND5, TNPO1, GTF2I, TMEM71, SFPQ, B2M, POR, HSD17B12, NDUFA3, EHD4, DMBT1, IDH3B, GIT2, TLR8, BZW1, PDIA3, AGAP2, DDX17, DDB1, VIM, EIF2S1, TAX1BP1, GMFG, RBFA, DAP3, TOMM34, IST1, AP3S1, CLCC1, PUF60, ITGB2, ATP6V1A, WDR5, WDR12, NDUFV1, RBMX, HTATSF1, DOCK2, PPP6R1, DDX5, RHOC, SIRT7, PHF5A, EBP, LSG1, HAUS5, NFATC3, BLVRA, TOP1, PSMD7, TFPT, CHD3, FBL, ACADSB, ADPRS, PRPF31, NEK9, YWHAB, PDK1, DNAJB1, SH3KBP1, TUBA4A, CPSF7, CHMP1A, AHSA1, PSMD1, ST13, ALDOA, LSM14A, CD2AP, CBX4, BCLAF1, YKT6, TUSC3, SIN3B, CNP, ESD, RAB8A, THEMIS, ATG3, RIC8A, WIPI2, EIF3D, USP24, RNF20, AQR, EIF4A1, PRDX2, ARPC3, SCP2, TFG, PITPNA, HSP90AB1, VPS35, AP2A2, FLII, CPSF4, RBM14, PEBP1, PLAA, NAA35, HMGA1, EIF2S2, EPHX1, ME2, PPWD1, MRPL19, VPS29, TOMM20, DNAJB11, CFL1, PRDX3, CTPS1, RFX1, ACTB, MLST8, SAFB, SAE1, NCBP1, MTPAP, SRSF1, SEC31A, RBBP5, GBP7, MRPS9, SNRNP70, CTSZ, ZNF652, IKZF1, CD3E, ADD1, PSMD11, RPL17, GAB3, SYNJ1, ABCB7, RPL3, PPOX, STAT3, NUCKS1, BDH1, PTPA, ZNF740, BAZ1B, RPS23, ZC3H11A, VASP, GMEB1, RPL29, RPS26, TRMT61A, TRIM33, MT-CO1, CNN2, TAPBP, SUMO1, TAP1, RBM22, RPS15A, SFXN2, ARCN1, GPD2, TAF4, ERFE, LRCH3, PTPRC, SIPA1, SF3A1, CMAS, TCOF1, AGFG2, KAT5, NOB1, FAAH, MADD, FLOT2, PSMD2, PIDD1, HNRNPF, SNRPE, LGALS9, IRS2, XAB2, TNPO3, VPS25, NANS, NOP9, PRPF6, CDK2AP2, TLN1, SSRP1, RTCB, LNPEP, RAB1B, UBA52, EIF3I, CRTC3, EPC2, ARHGAP27, RPS2, ACTR3, EXOC8, KCNAB2, DCPS, PSMB2, TGM1, RPL23, HNRNPUL2, PLRG1, FKBP5, GLUD1, DOCK11, STK24, JAK1, EPB41, BBX, ALDH1B1, PRKACA, PIP4K2A, CTDSP1, ACIN1, CLIC1, GFM2, PABPC1, HSD17B4, NDUFS1, HNRNPH3, MCM4, KIF5B, NUP160, LYRM4, LRRC47, BCAP29, NOP2, RBM3, SELENOH, PRPS2, MRPL45, PGD, GOT2, KHSRP, SRSF5, GOT1, EDF1, INTS4, DDX46, GIMAP8, DCTN1, PRKCQ, RRBP1, PTGES3, ZBTB11, DKC1, PPIL2, PCK2, LGALS3, PXMP4, TRAPPC5, ROCK1, FNBP1, TTC38, PURA, TPI1, EIF3E, DERL1, BABAM1, NRM, SNU13, PPP1R12A, SQOR, UQCRQ, HNRNPLL, BIN2, ATG13, GSR, DPP3, MED14, CRTC2, RPA1, ZSCAN20, MSRB2, WAS, EXOSC7, NPEPPS, MPP1, CD47, ENO3, LLPH, PDXP, NDUFS3, TRIM23, NDUFB5, IDH1, LARP1, NMT2, RPL5, CNOT3, FAM133B, TRIP4, RBM39, ANXA7, SNX6, ALDH9A1, VPS33B, ACAT1, STK26, TXNRD3, ATP5MJ, MYL12B, MTA3, ZCCHC17, SLTM, SNRNP200, PPP2R2A, TUBGCP6, HNRNPD, PA2G4, JUP, PSMC6, PRPF3, RNF40, DDX41, MON2, SLIRP, ANXA2, DHRS7, PPIA, TCERG1, CHD4, DDX21, GNAI2, ECPAS, NOVA2, RP9, CCAR2, DUS3L, SEC61A1, ELMO1, SFXN3, PPP4R2, GSDMD, TUBGCP2, MRPS16, MT-ND1, AQP5, NMI, LASP1, HNRNPM, MAN1A1, UQCRC1, ACTR5, PRKCSH, PPP2CB, CDC42, TRMT10C, ACOT9, UQCRC2, DEF6, GPX1, GIMAP4, DENND4B, CBX8, TOLLIP, CUL5, C1orf35, MYBBP1A, GSS, CTPS2, TARDBP, SATB1, CEP152, RRAS2, ACADL, AGK, ANXA5, SF3A2, FCF1, PSMB6, CSRP1, LTF, RPUSD4, FUBP1, RPS29, ARPC4, IPO7, MPST, PARK7, NUMB, MMUT, SCAF4, DCAF13, ACTC1, PML, MECP2, RBBP4, USP39, SMAP2, VPS11, PMPCB, SMARCD2, TCF7, ECH1, NHERF1, SF3B2, NDUFA6, VRK1, HDAC5, TMEM126A, PSMA7, TMLHE, CWC25, SH3GL1, SNAPC2, DEK, U2AF1, TOP2B, TRNT1, RANBP1, PFAS, UTP3, PSMB8, UBA1, CAND1, PRDX6, ARF5, THEM6, USO1, PCED1B, COG5, PPP1R10, FLOT1, SMU1, HSPA1B, NAXE, PDHB, PDS5A, AP2M1, SLC25A12, TTC14, TTR, RPS24, SUCLG2, AKR1B1, H3C2, STING1, MT-ND4, CBX5, PRPF19, RASA3, ARHGEF1, CCT8, COPE, TRRAP, SPCS3, PSMA2, MAP4, KRIT1, XPO4, STRN, CLTA, MBNL1, BOP1, IVD, ABT1, GATAD2A, SUGT1, YY1, GPI, CBX3, COPA, COG1, BAG6, EXOC4, DDX42, ITPR1, RPL7L1, PGK1, MPDU1, RPS27A
